Gene lists read by software from the paper's tables and supplementary files (Rummagene). Names were converted to human gene symbols, whatever the organism studied; row order is not kept.

Genes (31): SLC2A1, GPT2, P4HB, MAP1LC3A, SREBF2, DDIT4, SLC7A5, MDM2, ATF4, SLC1A5, PCK2, TLR4, LPIN1, SESN2, ULK1, CDKN1A, DDIT3, RELA, SIRT3, PDK4, TXNIP, SLC7A11, ACSL1, HSPA5, SLC1A4, TRIB3, TFRC, TRIM21, PRKCA, ALOX15, HMOX1
Column: 41598_2025_26928_MOESM1_ESM.pdf-11-NAME

Genes (13): STEAP3, FTH1, PLIN2, ZEB1, CDKN1A, MDM2, LPIN1, SLC1A4, ALB, SLC16A1, SLC2A1, SQSTM1, XBP1
Column: 41598_2025_26928_MOESM1_ESM.pdf-12-WIPI1

Paper: PMC12647577
